Paper: PMC8236117 (part 4 of 5)
Gene lists read by software from the paper's tables and supplementary files (Rummagene). Names were converted to human gene symbols, whatever the organism studied; row order is not kept.

Column: CTM2-11-e462-s010.xlsx-B_biomarkers-Unnamed_7
Caption: IGHA2 etc., and granzyme B‐secreting B cells (GrB+ B) (Figures 4I, 4J, and Table **S5**)  Supporting Information  Click here for additional data file
Genes (993): SF1, EGR1, RPS27, TMED9, TRAF4, SLC25A39, IER3, RASSF5, SLC7A5, EIF2S2, RNF5, RPL21, ELF1, HSPA5, ACADVL, OGA, PLEKHA2, NHSL2, ALG2, NUCB1, OCIAD1, SSR2, MX1, MS4A1, RPS13, KCTD12, LDHA, CAPG, MYLIP, SERTAD1, APP, UQCRB, RBBP6, COX7A2, FNDC3B, FTL, RPL11, CTSS, CRELD2, SPCS2, COX5A, LITAF, NR3C1, CBX4, OST4, RPS21, UGCG, CLIC1, RPL41, DYNLL1, DDOST, MATR3, ARPC5, SEC11A, CYCS, CD46, NOP53, WAC, PLEK, SLC32A1, RGS10, SFT2D1, COMMD6, KPNA2, CALM1, ATP6V1F, HSH2D, RTN4, C6orf62, DDX5, NCOA3, CALR, SUB1, LSP1, PEA15, POLR2A, MYL12B, SPIB, SEC14L1, ITM2C, CSF2RB, SON, TAF1D, RAPGEF2, RESF1, CHCHD2, UBE2S, MAN1A2, PRDM1, ATP6AP2, CANX, SSR4, SND1, SRSF11, ATP5MJ, CLEC4C, PNRC2, CDKN2D, FUS, REL, PLIN3, PPP2R5C, RPL13, RNF130, RHOA, SKIL, QKI, RPS15, APEX1, RBX1, JOSD1, POLR1D, YWHAQ, SEC61B, RNF122, LBH, ATP5IF1, INPP5D, TAF7, MKKS, HDGF, HNRNPDL, SUSD1, PTCRA, HLA-B, XBP1, NDUFB11, C12orf75, TUBA1B, TOMM7, TPM2, EGLN3, EID1, SFPQ, RACK1, IDS, RUNX2, TUBB4B, SPATS2, RPS3, RANBP2, MEF2D, MED26, CDH1, NUFIP2, RPS9, SOD1, PTMA, SRGN, RPS18, SLC3A2, RBM3, PNRC1, GSTP1, SWAP70, TP53INP1, RNF139, LEPROT, NAP1L1, RPL6, RPL29, HSPA8, NSMCE3, TXNDC11, NSA2, TMSB4X, TMEM59, BTG1, GAPT, MT-ATP8, STRAP, FOS, RPSA, SMPD3, VOPP1, SELENOS, JMJD1C, RALGPS2, JCHAIN, IKZF1, CKAP4, RSL1D1, PCBP2, INPP4A, GNB1, DERL3, CREM, CD22, RCSD1, RPL18, LDHB, MT-ND4, ZNF331, CTSC, EIF4A3, RSRC2, PMAIP1, LTB, SRPRB, RGS1, ICAM1, RABGAP1L, DNASE1L3, MBNL1, RPS15A, NPM1, PTP4A1, CCT4, HSPB1, CTSB, USF2, H2AZ1, RPL32, TNFSF13B, RPL10, PSAP, BCL2L13, CDK5RAP3, SELENOK, LTAP1, YWHAZ, RPL24, PTTG1IP, HMCES, TBC1D9B, TOR3A, GPR183, FTH1, MAPRE1, GPX1, SRP72, UBB, FOSB, SPINT2, PLP2, PDIA3, COX17, SCAF11, PPIA, HSPH1, CYBB, TSPAN13, CHD4, LGMN, PFKFB3, SLA2, RPS25, EIF3E, MYL6, OSTC, S100A4, PFN1, ATF7IP, ZBTB18, ID2, PDIA4, TEX2, CCDC88A, THBD, PRR13, POLB, DCK, SCARB2, RPS3A, JUND, P2RY14, DDX3X, EOLA1, SUMO2, MYADM, COLGALT1, TNFRSF21, MGAT5, EPC1, SLC15A4, RAB4B, N4BP2L1, ATP2B1, VIM, MORF4L1, TRA2B, CSNK2A1, ZBTB10, HLA-F, DNAJC1, DAZAP2, PSME2, UAP1, PAX5, HSPA1B, RPL19, BTF3, DDX17, RPS4X, ACTN4, RBCK1, ARPC3, ALOX5AP, MMADHC, RAB11FIP1, ARL6IP5, PDIA6, GRN, RNASEH2B, EIF5, KLF4, LILRA4, SLFN11, TMED2, THEMIS2, CCNL1, NR4A3, PFKFB2, CDC42, ST13, ARL4C, TRA2A, MYDGF, PSME1, ZFAND5, KDELR2, LSM5, LY96, PLAC8, AHI1, PARP14, YPEL5, CD2AP, COXFA4, FYTTD1, RPS6KA4, RASSF2, DRAP1, RSRP1, PNP, WDFY4, HMGN2, NUS1, SMIM14, FCHSD2, SMCHD1, HNRNPH3, TBCA, CLPTM1L, SERP1, RASD1, HSP90B1, RPL3, CRTAP, MPEG1, USP36, EIF4A2, DSTN, KMT2E, HNRNPAB, ADCY7, RPL28, GLRX, COX6C, LAPTM4A, HINT1, VEGFB, IRF1, SAT1, HNRNPA0, POLR1F, LAMP1, CXCR4, IFRD1, CALM2, GSK3A, ETS1, TNFRSF1B, PGD, RAB1A, CD37, LMAN1, DNAJB6, CD27, BASP1, MSN, ERP29, GPBP1, EZR, SRSF2, ADAM10, FCER1G, GSTO1, CFLAR, PRDM2, CLK1, BOD1L1, CREB3L2, TOB1, CCDC50, ARF4, NPC2, UBE2D2, RHEX, NDUFB1, RHEB, B2M, H3-3A, BRD2, RPL36AL, SCP2, NOP56, RPS24, RPLP0, COX6B1, ZFP36L2, DAD1, PRRC2C, ARPC2, RPL27A, RNF11, ANP32A, LHFPL2, SF3B1, CBFA2T3, ARRDC2, CNP, CCNI, FCRL5, CUX1, JAML, RBMX, P4HB, STK4, RPL18A, SRSF3, RPS14, BRD4, ZC3HAV1, RPL37, RPL12, TRAM1, REPIN1, UFC1, RPS20, ATF4, ISCU, CELF2, RPL7, CD69, OS9, HNRNPH1, ATP5PF, CD24, ARF1, GM2A, GLG1, SRRM1, HCLS1, PIM1, NDUFA1, PTPRC, UQCRQ, GABARAPL2, MT-CO1, UBE2G2, RASGEF1B, JUNB, ARF6, HYOU1, SLC20A1, TFRC, SDF2L1, SET, CERS6, SMC6, SRSF7, SOD2, IFI44L, SAMHD1, RTN3, SEC62, CHD2, ADAM28, EEF1A1, SRP14, EIF3D, SPCS1, TGFBI, RPL39, HSP90AB1, RPL36, EEF1B2, IQGAP1, RPL13A, SEL1L, ARLN, H2AC6, HNRNPL, PIM2, PSMB3, POU2F2, RPS29, ARID4B, PICALM, HNRNPC, RPL7A, TMEM50A, TARBP1, AREG, MLEC, POU2AF1, RPL9, GNA15, ENSA, LAPTM5, TUBB, ERGIC3, CTSZ, SDC1, RPL8, MCL1, TCP1, HEXIM1, HDLBP, FBRSL1, LY9, UBXN4, SH2B3, SSBP1, BORCS7, NIBAN3, TENT5C, SH3KBP1, ENY2, GLO1, STK11IP, CD55, HLA-DPA1, MGST2, PPIB, DBI, SYVN1, CD47, IRF7, TAGLN2, SNRNP25, STMN1, MX2, ODC1, MARCKSL1, HIGD2A, ATP5MG, RPL23A, TOB2, RPL34, HLA-DRA, RPL22, CHD3, DEDD2, RNF7, SELL, ATF3, CDKN1A, KDM6B, IFI6, RPL38, ANXA2, DDIT4, HLA-A, WIPF1, DUSP1, HSPA1A, SH3BP4, TNFSF9, PLSCR1, HLA-E, CPNE5, HMGB2, RPL30, MAP2K3, WSB1, FOSL2, LRRFIP1, ILF3, ZDHHC17, MKNK2, RHOB, COX7A2L, GZMB, NR4A2, MYH9, TAOK3, STAT1, SSR1, H2AX, HERPUD1, APBB1IP, CAT, PRPF38B, RPL23, RPS7, TNFRSF17, RPL35, SLC2A3, SIRPB1, ATP6V0B, ARHGDIB, DDX21, UBA52, NDRG1, ATP2A3, NDUFS6, CD99, RPS8, JTB, FAU, SARAF, ARGLU1, RBM8A, BAZ1A, IDH3A, RPLP1, DNAJA1, PMEPA1, CCDC186, MACROH2A1, HLA-DMA, USP15, JMY, SH3BGRL3, TSC22D3, HLA-DMB, SUMO3, TCF4, TMBIM6, PFDN5, MT-ND4L, SSR3, MIDN, CITED2, OGT, MAP4K4, MSL2, MANF, MTCH1, TPM4, SELPLG, MS4A6A, SERF2, MT-CO2, FCMR, PTGDS, SRSF6, RPLP2, ROCK1, LAMP5, MYCBP2, MT-CO3, DNAJB9, ANP32B, CDYL, AP1S2, PABPC1, BHLHE40, PAG1, ID1, YBX1, HMGN3, COX7C, DHRS7, PCF11, RPL31, GORASP2, LGALS1, SKAP2, TSPYL2, RPS26, CDK2AP2, CHMP1B, EIF4G2, CST3, UCP2, ATP5MF, SEC61G, BANK1, MDFIC, RAC2, REEP5, MTDH, BIRC3, TMEM219, RPS5, SPTY2D1, MT-ATP6, SRPRA, TXN, TACC1, TNF, GNL3, RPS19, STK17B, CD48, ABCE1, NASP, PPP4R3A, HNRNPK, KPNB1, CFAP20, IQGAP2, LAMP2, CPNE3, TRIM22, TMEM258, ARL6IP1, CCDC69, SETX, SNRPB2, MT-ND1, TRIB1, USO1, ARPC1B, CD4, GLIPR1, FNDC3A, CD83, DPYSL2, H2AZ2, HNRNPA1, IER2, SPCS3, SLC25A3, PRXL2A, IER5, GADD45B, HCST, NOP58, SMIM3, OPN3, NDUFB2, ARFGAP3, MAP3K2, DDX18, ACTR2, FKBP1A, ETV3, MAN1A1, SCAMP5, CMTM6, LAP3, NFATC2IP, ATP5F1A, MRFAP1, CYSLTR1, ATP1A1, MYL12A, ABCG1, BRI3, APRT, AP3B1, ACTR3, CKS2, RGCC, RPS17, YPEL3, DIPK2A, DUSP2, RPS23, FKBP11, GNAS, IRF4, IRF8, CUTA, RPS11, SAP18, HNRNPU, AMD1, RPN2, STAT2, TMA7, SF3B5, KLF10, TMEM123, BUD23, RBM25, SMAP2, MAPKAPK2, TYROBP, RPL27, SLC2A1, MSI2, NDEL1, RPS16, NUCLEOLIN, JAK1, RIOK1, ATP5ME, NXF1, USP48, FAM53C, SEC63, SKP1, RNASET2, BCLAF1, HLA-DRB1, NACA, PPP1R15A, RPL37A, RPL35A, EEF2, ACTG1, BST2, FKBP2, C1orf162, CYSTM1, CD36, ALYREF, RAC1, RBM39, SLAMF7, LILRB4, CD164, RNASE6, ETF1, RPL5, RAB1B, ETV6, SERPINF1, SQSTM1, MT-CYB, DUSP5, CD74, PRKCB, HLA-DQA1, NDUFB10, ANKRD28, PLD4, CD44, HNRNPA2B1, NR4A1, UBC, AKAP13, B4GALT1, PARK7, ANKRD11, GSPT1, LYN, INSIG1, BPTF, RPS2, ATP5MC3, BCAP31, ADA2, CHMP5, UBE2J1, RPS6, RGS2, RRBP1, RPL26, PLAUR, RPL14, SERBP1, NUP62, SBDS, CHD1, RPL15, CSRNP1, MRPL18, H3-3B, RAN, RUNX3, SNRPE, ATG101, CTDNEP1, IL3RA, TMT1A, TXNIP, TPM3, NUCB2, CFL1, LDLRAD4, TM9SF3, MOB1A, BZW1, TMSB10, TPT1, CYB561A3, SOCS3, HNRNPA3, PNPLA2, HMGN1, MAPKAPK3, EIF1, SLC25A5, SLC44A2, ZFP36, MLF2, GDI2, CD63, PPP1R14B, HLA-DPB1, GLUL, PHEX, TM9SF2, ERLEC1, PHYKPL, KLF2, NDUFB5, TCL1A, ATP2A2, FNBP1, PRMT9, PLPP5, UBE2K, ZFP36L1, RPS27L, YWHAB, SRSF5, DHTKD1, RPS27A, TXNDC15, LCP1, VAMP8, CD53, CD38, PTPRE, ACTB, TPP1, MAP3K8, WTAP, UBE2D3, SEC11C, SLC35A2, TAP1, RPL4, SOX4, CPEB4, YY1, RBM38, STK17A, HSP90AA1, CYRIB, KLF6, ATP1B3, IRS2, HNRNPM, CIB2, TGFBR2, IRF2BP2, TBC1D9, PPP1R15B, RNF149, RUBCN, MZB1, OAZ1, ABHD15, S100A6, PDE7A, RPN1, M6PR, HIGD1A, ATP5F1E, KDELR1, FYB1, ERN1, TMED10, CHMP4B, EIF4B, PRDX4, MCOLN2, PPM1K, PRDX5, PTBP1, SP100, CD52, EPHB1, MEF2C, PNN, FBXW7, ATP5PB, MIF4GD, SURF4, GADD45A, RPL10A, SLC38A1, RPS12, EIF3H, MAP1A, AP3S1, RPS28, COX6A1, IL10RA, METAP2, DDX24, PRELID1, TUBA1A, ATP5PD, FAM177A1

Column: CTM2-11-e462-s007.xlsx-Table_S9-Table_S9_The_differentially_expressed_genes_between_the_2_endothelial_cell_subclusters; CTM2-11-e462-s007.xlsx-Table_S9-Unnamed_7
Caption: differentiation, intestinal immune network for IgA production, and so on (Figure 6G and Table **S9**)  Supporting Information  Click here for additional data file
Genes (383): MT-CYB, HMGN3, RPL10A, SHANK3, LPCAT4, CD34, IFNGR1, MYO6, TGFBR3, WASF2, TMEM184B, PCDH1, PTPRG, SOCS3, EFCAB14, GJA1, CCL2, GRB10, MARCKS, MGST2, SLC2A3, MLEC, TSPAN6, SRGN, GABARAPL2, TIMP1, TMEM47, COL4A2, CXCL12, SOX18, NPC2, RSF1, IFI6, CD9, CLEC14A, CNN3, MMP14, RPS19, PKIG, RHOC, CCDC69, NCOA7, RPL18A, IER3, GSN, VWF, MYO1B, TNFRSF10B, TAPBP, SYNPO, HIPK3, ARL15, RPS28, SERPINB1, CNKSR3, MAP7D1, ITSN2, ERRFI1, ZEB1, RGCC, NDRG1, CALM1, PRCP, RPS14, LDLR, MMRN1, PIK3R3, RPL28, SH3BP5, ITGB1, TIMP2, RPS23, OLFM1, NDUFA12, CD46, TLE5, RPL34, NFE2L1, RPS6, CST3, CNOT6L, TMEM204, CD47, CLIC4, CYFIP1, UTRN, PTPN14, MT-ND3, ADGRF5, SPTBN1, HEY1, PTP4A3, ARL4A, FOXC1, TMT1A, RGS16, HSPG2, ATP1B3, RABGAP1, TGM2, RASGRP3, COTL1, CAVIN2, SOCS2, MSX1, LAP3, RPL37, VASH1, ACTN4, CCDC50, GNB1, DUSP23, DLL4, CCDC3, A2M, MTUS1, MSN, GRAMD1A, GNS, ST6GAL1, CEBPD, HEG1, FRMD8, NPTN, ATP2B1, ARRDC3, MMRN2, SPTLC2, SDCBP, GNG12, NUDT4, JUP, NRN1, LRRC8A, RAPGEF2, CDH13, ADGRG1, SELP, ADD1, SEMA3G, NNMT, CLU, MAST4, TSPAN13, MCF2L, DAAM1, BTNL9, EFNB2, ARPC2, TPT1, MMP2, RHOA, CTSC, EFNA1, PEA15, LAMB1, ACKR1, NOSTRIN, SOD2, PTPRB, HSPA12B, CD81, REV3L, PLCB1, AKAP13, NOTCH4, RALGAPA2, ZNF385D, RAB11B, CALU, CRIP2, TACC1, TGFBR2, LOXL2, PLK2, RAPGEF1, PKP4, SEC14L1, CTSS, MTCH1, CTTNBP2NL, MT2A, PINK1, INSR, NES, ACTN1, RPS2, CPE, PLPP1, SPTAN1, PLVAP, HLA-DPA1, PDLIM1, DIPK2B, UGCG, MAGI1, TAF1C, MT-CO1, IGFBP3, TNFAIP3, CTNNB1, TIE1, IL6ST, SH3BGRL2, ARL6IP1, VWA1, SOX17, ITGA5, RPS15, EDNRB, TSPAN7, PLS3, STC1, STMN1, ATP6AP1, GNG11, CRYBG3, RPL31, NFKBIA, DBN1, ETS1, SHC1, HLA-DMA, IVNS1ABP, PDIA6, PXDN, POMP, GNAI2, HSD17B11, KRT10, PDK4, CYB5R3, RAP1A, SIPA1L2, RBP7, SMARCA2, CNIH1, CFL1, MEF2C, HBEGF, MCAM, CD93, CFI, IGFBP4, GSTO1, UACA, TNFRSF1A, TMEM70, YWHAH, RPL11, RAMP2, IL1R1, ARHGDIB, RPL3, NID1, MT-ND1, FOXP1, PLA1A, ITM2A, MECOM, TFPI, COL15A1, DOCK9, VAMP5, EMCN, UBE2J1, CEMIP2, WDR1, SPRY4, PRXL2A, S1PR1, LPCAT2, YBX3, S100A10, BGN, FNDC3B, CPNE2, MAP1B, MRPL33, GPRC5B, MYC, TCF4, F2RL3, SPARC, HIF1A, EPAS1, ADGRG6, ADGRL4, HAPLN3, ITGA1, C7, DEPP1, ARID5B, CDH5, BCL6B, APLNR, CSNK1E, HLA-DPB1, CTNNA1, PIM3, PPA1, AFAP1L1, TPST2, ATP2B4, LRRC1, SH2B3, PREX1, FMNL3, FLT1, SRP14, HYAL2, ID2, JAG1, LGALS1, MGST3, SERPINH1, TSC22D1, GNAS, MYOF, PDGFB, RPL32, LAMA4, TIMP3, LIFR, ESAM, SGK1, APOLD1, COL4A1, CPXM2, COLGALT1, HECW2, IL32, IL33, INHBB, RDX, ST13, KDR, RACK1, ARL2BP, POSTN, PLOD1, CD74, PODXL, NAMPT, OAZ2, PGM5, NR2F2, CD200, LGALS3, CALR, PTPRM, PLSCR1, HLA-DRB1, AKAP12, AIF1L, DDIT4, CFH, TSHZ2, RAMP3, SNX3, ANP32B, RHOB, HIP1, SOS1, MACF1, ICAM1, LAMC1, MT-CO3, PFN1, RPS27A, PSMB4, APLP2, GFOD1, RPS18, RHOJ, ACE, NCOA3, HLA-DRA, THBS1, HLA-C, NFKBIZ, NHERF2, EIF4G2

Column: CTM2-11-e462-s004.xlsx-Table_S7-Table_S7_The_differentially_expressed_genes_between_the_DC_subclusters
Caption: DCs can also be subclustered (Figure S5 and Table **S7**)  Supporting Information  Click here for additional data file
Genes (1304): ADAM12, NDUFB4, TFRC, TMEM273, HLA-DMB, FGR, SRGN, IDO1, CCDC82, RPL27, LAMTOR5, TYROBP, TMEM176A, HCFC1R1, RPL34, SLC43A3, EIF5A, TSPAN33, ANLN, SLC2A11, CKAP5, ATAD5, NUTF2, TIMELESS, AP1G2, MRPL41, PARP9, PRDX1, RPL10A, VASP, ACTB, MORC3, APLP2, ABCB10, EBI3, RPN1, MX1, HSD17B11, ATP5F1A, TPST2, YWHAE, AP3S1, BANK1, ID3, XPO6, FGL2, JAK1, FNDC3B, TMX4, MPP1, OPN3, USP12, LNPEP, KIF2A, CYBB, NCAPG, COX20, TALDO1, HNRNPDL, SLC6A6, TMEM14B, INSIG1, BUB1, PMVK, COMMD6, NFKB1, OGT, TCF25, FN1, TRAPPC4, SOD1, EPB41L2, PSMD7, DUSP4, ERH, LSM3, PKM, PLA2G7, SCCPDH, SLC39A1, SLC37A2, PSMD2, MED13, POLR3K, HLA-DPA1, FCGR1A, RER1, DST, NOPCHAP1, PPP4C, PPIG, RPS23, EI24, IDH3A, CARHSP1, PELI1, AOC1, SEC62, ABCC5, RPLP2, ARHGDIA, IL32, C1orf162, IL1R2, ICAM3, GAL3ST4, GGCT, EZH1, PLK4, ATPAF2, DPP8, TMEM120A, NR4A3, DBI, PA2G4, ITGB1, MCM4, NAV1, IL6ST, GMNN, CLEC9A, PSMB9, ROMO1, OAT, KLF4, CADM1, RPL12, ATP5PF, TMEM147, FAM107B, SLC37A4, TM7SF3, MOSPD2, CYRIA, RAF1, SLC22A23, RDX, VPS28, TMEM176B, CST3, PLAU, ALOX5AP, SYNGR2, HSPB1, NAP1L1, S100A6, SPATS2L, SLC2A3, LYPD3, CHCHD2, ARMC1, MYCL, MRPS15, NUMA1, CDCA5, NCAPH, CISD2, CCNG2, STAT3, CSF2RB, PGAM1, C1QB, SMIM14, MT2A, FRG1, BMAL2, TRMT6, CXCR3, RRM1, TBCB, LPL, RPL21, SIRPA, HMGB2, LSM5, VEGFA, PSMA4, TMSB4X, MBD4, HAT1, FAM117B, PPM1K, BRD2, ABCA1, RNASE2, ARID5B, RPS24, ZMAT3, NUP37, IFI44L, RPS13, TMPO, AP1B1, POMP, GNB4, POLE3, IL10RA, ARL6IP1, RPL31, GPI, ZC3H7A, ADAM9, MCM8, LAPTM5, POP4, TPT1, UQCRQ, LY75, ARHGAP10, CDK1, ATP5MC3, SLC7A7, GSTM4, BMAL1, ZFP36L2, TTBK2, SMC1A, CD1E, IRF4, CDK12, SEC22B, PPDPF, SMAP2, GANAB, NRP1, BEX3, ATPAF1, DSG2, DUSP5, CD200, SF3B6, PMP22, MCTS1, STIM2, LIG1, MAP4K4, RFC1, POLR2K, FCGR2B, GLRX, IL15, RGS2, CDK2, CACYBP, MARCKS, CLIC2, ZMIZ2, H6PD, NUCKS1, PTGES2, TXNDC17, ZMAT2, C5AR1, RNASE6, SIGLEC1, AK2, SUCLG2, RAN, CCT5, HPGDS, KBTBD8, SCPEP1, NUP50, HINT1, CDKN2D, GLRX5, CBX3, ELOVL5, RFC4, HMGN3, NRM, GYPC, CLTA, TREM2, SERPING1, COX7A2, FLT3, HSBP1, SYNPO, CAP1, TBCA, DNAJB11, DCTN2, LGALS2, MDH1, CENPE, HNRNPUL2, RPL13A, MMD, GIMAP4, RPS27L, SPDL1, MYL6, LAMP1, HSD17B4, MAGEF1, GOLGA7, FADS1, ENOPH1, PLTP, RPS14, ZDHHC7, PTGIR, GGH, HELLS, ZEB1, RPL22, NFYB, KIF11, MRPS21, PPA1, PSMA3, NDUFB9, RPN2, SSR3, TMEM39A, RNPEP, RDH11, C3AR1, RAD51AP1, LSM4, EGLN3, ATP5PD, FNBP1, NDUFS6, CWC15, TMEM131L, CENPF, ZWINT, GUSB, SNRPD3, CTSA, SPCS3, CDK6, DAD1, HBEGF, GINS2, NAGA, SEPTIN6, G3BP1, NAMPT, GMFG, TCF19, TSPO, NCOA7, PTPRC, LY6E, DNMT1, CD2AP, BID, ZNFX1, DAZAP1, CEP55, HLA-DQA1, KPNB1, IDO2, PPIB, SLC35E3, DYNLL1, NCAPD2, MPV17L2, CTSD, INPP5D, SNRPB2, SELENOS, DPY30, EIF2AK2, QPRT, SIRAL2, CENPK, CFL1, S1PR1, GINS4, TMEM154, VAT1, PPM1G, MAP4, SMS, SMC4, PAN3, UBE2L3, SINHCAF, TUBA1B, DYNLRB1, BAG1, PLOD3, AKR1A1, MLEC, PEBP1, BAZ1B, UPF2, TMEM106C, MRPL37, DNAJC8, ARF1, RBL1, NACA, PPIE, SMC3, N4BP1, TLR10, SDC2, RBM5, FSCN1, WDR70, AMD1, TRAF5, PARP1, RPS21, TMCC3, TGFBI, LYZ, SNX5, PLP2, BMP2K, TOP2A, WSB2, KDM6B, SLC2A1, ETV3, BASP1, GBP1, COXFA4, SAMM50, NDUFA6, RRM2, TOMM34, ANP32B, TCEAL9, PSMC2, ST8SIA4, LSM2, AKR1B1, GMPS, NCAPG2, GABARAPL2, FOXM1, CD99, FAM111B, FTH1, GPX4, CHMP1A, NDUFS5, RPS3, RASSF4, SEMA7A, CNN2, TTYH2, ACO2, ENO1, PSMB8, WDR76, SLC46A3, CD72, SERBP1, BIRC3, HTATIP2, ASF1B, RPL19, BCL9L, ANXA2, ARHGDIB, GRB2, RPL23, CEP152, LAD1, FCER1G, SHCBP1, SDHB, DCAF12, G3BP2, HSPA1B, GLO1, TLE5, B3GNT5, ILF2, TSC22D1, VSIG4, UBE2C, DNPH1, TMED9, FCER1A, UNC5B, ERO1A, RHOF, CHD1, GCSAM, TMBIM6, ACTL6A, DCK, MRM2, VEGFB, LAMP2, TXN2, NDUFS3, SLC39A7, BANF1, ME2, RPLP1, CLNK, KHSRP, HAMP, COPRS, MELK, RPL26, BIRC6, IL7R, CD59, SLCO2B1, ANTXR2, SSH1, GRK3, FCGR3A, FCGR2C, SNRPD1, VAMP8, STMN1, EIF2S2, BOD1L1, LUC7L, MALT1, EEF1A1, ETFB, DRAP1, CD55, ALDH2, LMO2, TSPAN13, SPN, UBE2L6, MOCS2, MTSS1, CHEK1, ATAD2, PDIA3, GBP4, ATP5F1C, RCN1, CTSC, CD63, AIF1, ZC3HAV1, PSAP, NSFL1C, DIPK2A, TMEM258, PCMT1, RNF130, ETS2, RFTN1, UBE2I, LMAN2, PTPN1, MSN, GSN, RNPS1, PNKD, NUDT21, HLA-B, RANBP1, ERP44, NDUFA5, CREM, SERPINB6, MND1, PSMG3, PTGES3, BTG3, CTSZ, HAX1, DHFR, NTAN1, FH, ADA2, KIFC1, HLA-DMA, H2AZ1, RNASEH2B, PHF19, RPL39, FLOT2, RSRC1, COPG1, EPSTI1, GSTP1, CLSPN, RPL27A, RTN3, CSTB, ANXA5, EMC7, TAP1, PCBD1, PTMA, COX6C, ST3GAL5, JUNB, SVIP, EIF1, SNRPB, TPM4, SERP1, APOBEC3G, PRPS1, SLAMF7, SNX6, ATP11C, GADD45G, SUCLG1, MS4A6A, TTYH3, SDS, MRPL27, POGLUT3, OLR1, CTSB, ZFP36, TFEC, RAB31, HLA-DOB, LGALS3BP, TRABD2A, FOSL2, SLC7A11, ZNF292, CALR, WSB1, CDC25B, BARD1, GADD45A, ADAP2, ZCRB1, PICALM, RB1, TUBB1, BCAP31, AKNA, CCL22, TUBA1C, SDHD, B2M, CCDC18, DDX17, SERF2, OAS3, UNG, CTDSPL2, NDUFB3, GNPTG, CCT4, DCTPP1, RPL3, WDFY4, C1QA, MRPS6, GNAI2, RPS3A, GLOD4, IFI6, TYMS, CDC42, ENOSF1, LTB, CENPH, KIF20B, ADM, RPL30, MRPS34, RPL8, HCLS1, P4HB, IDH1, MYO1G, NPTN, VIM, APBB1IP, JAML, TMEM208, ATRAID, GPR183, PAPSS1, RPS8, FUNDC2, FCHSD2, CSF2RA, ADORA3, SLIRP, NET1, FCGR2A, MTHFD1, HSPD1, IFI27L2, SAE1, HNRNPA3, FBRSL1, ATL3, AKAP13, CALU, SCFD1, FANCI, LRRK1, CLEC5A, RBX1, COQ2, NXT2, CDK17, SLC38A6, RPS12, ANXA6, CPNE3, CHAF1A, COPB2, SRPRB, TVP23A, CD164, MRPL34, SPIB, N4BP2L1, HMGB1, TPX2, IRAK2, ACHE, HLA-DRB1, RPL23A, PCNA, ZNF331, MMP14, NDUFA1, LAMP3, LCP1, DERL1, ARL6IP5, RAB5B, SLC31A1, LDHB, YWHAH, MRPL14, XRCC5, BIK, LST1, GNPDA1, PSMB3, HLA-F, ACTG1, ERG28, KDM2B, ATP5F1E, NRP2, UBE2Z, PEPD, BTG1, LILRB4, TMEM97, CAPZB, NCCRP1, UBP1, PFDN5, RFC3, KSR1, ST3GAL1, HEXB, RFC2, RPL4, ASAH1, SLC35B1, TRADD, LSP1, SUPT16H, BAG3, CD84, TUBB, SPP1, UBXN7, ATP6AP1, BRD1, NPC2, CENPU, FBP1, SRD5A3, GRSF1, LHFPL2, SPINT1, SHISA5, RMDN3, SNRPF, ATF7IP, LIPA, NME4, ADAMDEC1, PRC1, FPR1, MESD, CD276, LGALS1, UHMK1, TRAFD1, SMC2, PRDM2, MCM5, CCL3, TLR2, EBNA1BP2, MARCKSL1, EZH2, LAMTOR1, OLFML3, ARAP2, APOC1, MKI67, RPS4X, RPS27A, CYFIP1, COX8A, ERP29, KDELR2, ATP6V1C1, NCEH1, GPN1, DEGS1, CAPG, BUB1B, CFLAR, RNASE1, ANKH, CDCA8, MFSD1, H4C3, OAS2, YY1, DNAJC9, PPIH, TPR, ANP32E, CCL4, PPP1R12A, CKS2, NDUFS2, SNW1, SLC11A1, HEXA, RNASEH2A, MAD2L1, G6PC3, SPRED2, RPL7A, HTATSF1, ATP6V1B2, CCT2, ATP6V0D1, TPD52L2, RPS7, IL18, PIM2, DENND1B, RPL10, CLEC4A, ATP5MF, RAB5C, COX6B1, DCAF6, AUTS2, RAB9A, RPS9, SNX4, CIAO2A, GSTO1, SAMSN1, MREG, RPS16, STK17B, CORO1C, RPS6, SPG21, CDC123, AOAH, LY96, ETS1, NUPR1, SIVA1, ZC3H13, HSP90AA1, TBC1D4, SEC61B, DTL, FABP5, MRC1, SSB, RNF220, NPL, ATP5MK, AP2S1, HSPH1, AGPS, CERS6, BCL2A1, IL1RN, SMIM7, CCSER1, CXCR4, DEK, HLA-DPB1, RRAGD, GLDN, CEBPD, PSMA5, MYO9A, FAU, GID8, MGST3, PRDX3, NDUFB2, ATRX, CD226, RAD21, MAFB, KLF7, ANXA4, GPR34, YBX1, NR4A2, TMEM268, CCNB2, GLMP, PRIM1, PSEN2, CD14, IL4R, HTRA1, HNRNPD, EIF3H, NUCB1, MMP25, TXNDC12, CYB5R3, SMIM30, NFE2L1, DKC1, SAMD8, KDELR1, RPL11, USF2, SLC29A1, TMEM59, JMJD1C, ARHGAP22, UCP2, ACTN4, RUBCN, TMBIM1, CCDC34, CPM, DGKA, PDLIM1, SF3A3, CHMP1B, IL13RA1, ITGB3BP, ITGB7, HSP90B1, CCL4L2, FN3KRP, CDK4, MOB1B, SDHA, BTF3, GALM, ALYREF, SNRPG, RPL15, PMF1, TGIF2, NUSAP1, SNRNP25, LIMD2, CYP27A1, PSMC3, TACC3, RPS5, NAA20, NUCLEOLIN, RIPOR2, SMC6, DIAPH3, SYAP1, KPNA6, WDR48, RAC1, PITHD1, CCL17, RPA2, TRIM14, EREG, SET, VTI1B, RPS11, NEK6, TK1, SCD, RPL37, JPT1, TAGLN2, C1orf54, P2RY8, BCL6, MCM3, PSMB2, TP53BP2, SPTSSA, CCL3L3, EVI2B, COPE, PCLAF, RPL9, CLEC10A, TIMP2, CDKN1A, FAM111A, NAA50, CD86, HMGB3, DDX5, MLH1, PLOD1, PTTG1, CYRIB, YPEL5, MCM7, SCARB2, RPS29, UQCRC1, NUAK2, PSMC1, ATP6V0B, MED13L, CD1C, TNFSF4, CDT1, SELPLG, MGLL, PRDM1, PTPRE, ARHGEF10L, GNG7, SNX3, LGALS3, PPT1, CD9, PKMYT1, DUS1L, DBNL, ALDH1A1, HMGN2, LMNB1, BST2, REPS2, PITPNC1, RFX5, NUB1, NDUFB1, SUMO2, RANGAP1, PLSCR1, HMGN1, NCSTN, CMTM3, PLD3, SLCO5A1, ZNF451, GM2A, ATP6AP2, GPR157, KLF13, RPL6, NCK2, BTBD6, MANF, ARID4A, POGLUT1, UQCRH, CAPZA1, TSPAN3, PLEKHA5, GNS, REPIN1, ABHD12, ELOB, LRRC61, WDR33, NCBP2, RUBCNL, POLR2L, HLA-DRA, RAB8A, DPP3, RAB1A, MS4A4A, CD74, TMSB10, DNAJC1, ZFAND5, JADE3, CIITA, PPIA, AKR7A2, CDCA7L, NECAP2, BIRC5, SRSF11, RAB8B, LUC7L2, PLXDC2, CD180, AP2A2, ANXA7, DNASE2, RPL32, MRPL51, EXOSC9, APOE, PSMD14, NUP62, CAMK1, PLAAT3, LGMN, SLC1A3, SRP9, MCM6, LITAF, RPS15A, AKAP17A, PRPF19, MCM2, RPL35A, ACP5, GPNMB, ITM2C, RPS17, SSRP1, BRI3, FOSB, SNRPC, RPS2, CKS1B, CTSL, FTL, IGSF6, TXN, TMEM109, S100A11, HACD3, LRP1, CBX1, EPOP, SATB1, SOAT1, MRPL18, RPL38, CCR1, ATL2, PFN1, MINK1, NT5DC2, MIS18A, NOP10, MPC1, HMCES, RPS25, S100A4, CEP350, TMX1, NDUFAB1, NSD2, ARPC5, H2AZ2, ID2, PDIA6, RILPL2, MTMR4, NARS1, STAT1, HDGF, CAPN1, TUBB6, APH1A, TIMM21, CD81, IL1R1, WHAMM, ALDOA, TMEM107, SNX20, AREG, GTF3C6, BTN2A2, SHTN1, RACK1, COX5A, TRAPPC1, ATP6V1F, RHOB, DARS2, CALM3, SPAG5, PLAUR, RPL24, DUT, STAB1, IL10RB, DAPP1, SLC39A8, HMOX1, COLGALT1, PRR11, ATP6V0E1, MSR1, COX7B, MPC2, BLVRA, CREG1, GRN, VOPP1, IL1B, SRSF7, COTL1, IST1, SLC41A2, CD274, TRIR, IDH2, NDUFC1, CHCHD1, POLD3, ACAT1, SUMO1, FMNL2, CCR7, SDF2L1, GPX1, GLUL, HNRNPAB, RBBP4, CEBPG, RPL29, RAB13, HNRNPR, ARPC4, SQOR, MEA1, IFITM2, HAVCR2, PPP1R7, FBXL3, MYDGF, RPL5, IFI16, TMEM50A, A2M, PAICS, RPS27, RBBP8, ABRACL, MED4, CX3CR1, LRPAP1, MERTK, DRAM1, CD82, TRAF1, ATP5IF1, NABP1, RBBP7, NUCB2, RAB30, JUN, HNRNPA2B1, ETV6, RPA3, FLNA, TNF, REEP5, FEN1, NAGK, ITGAX, TNFAIP2, DAB2, ISCU, CLEC11A, CXXC5, MSI2, TMEM50B, PLIN2, IRF8, HLA-DQB1, NASP, CALM2, RPA1, HNMT, C1QC, MCL1, TIMM10, NUDT1, CDKN2C, ARF3, LAIR1
